Paper: PMC4776066
Gene lists read by software from the paper's tables and supplementary files (Rummagene). Names were converted to human gene symbols, whatever the organism studied; row order is not kept.

Column: main.nxml--Nearby_genes
Caption: of all included SNPs on CPD in the WHI SHARe sample are presented in **Table 2**  SNPs analyzed for association with cigarettes per day in WHI SHAReCHRNA3CHRNA5IREB2LOC503519HYKKC1orf100PSMA4TERT
Genes (7): CHRNA3, CHRNA5, HYKK, IREB2, PSMA4, SPMIP3, TERT
